Gene lists read by software from the paper's tables and supplementary files (Rummagene). Names were converted to human gene symbols, whatever the organism studied; row order is not kept.

Genes (101): ZNF697, HCK, SGPP1, HOXA3, OXCT1, LRRC49, CD68, MS4A3, NDC1, ARPP21, LONRF3, ETS1, GSAP, PARD3B, BEX3, RIN2, ADGRG6, MCOLN2, INSYN2A, SLC22A4, RNF150, ITGAX, PPP1R9A, HOXA5, ABHD17C, FCER1G, SHROOM4, CEP126, NFKBIA, PRKD3, CTSW, IKZF2, HOXB3, CARMIL1, NEURL1B, TOM1L1, MARVELD1, TET1, SERPINE2, ERO1B, SLC25A27, ZMAT3, ARRB2, CFAP57, LMO4, ELANE, MAP3K20, TLE4, SLC16A1, STOX2, CDKL5, SYDE2, PLA2R1, TYROBP, SPIRE1, TRPS1, HOXA9, KCNJ2, BCL11A, TCF4, CALCRL, PRKAR2B, KDM5B, ARHGAP32, TAL1, GABBR1, RGS18, ZC3H12C, TP53INP1, SH3BGRL3, FOSL2, PPA1, GRB10, GCNT2, ZBTB16, LYST, HLF, CTDSPL, DOCK1, PLS3, ICA1, ZNF521, LY86, CKAP4, TANC1, ABCD2, CXCL10, PHGDH, NT5E, PBX1, TLR4, POFUT3, RBFOX2, ST8SIA6, SORT1, GEN1, DYNLT5, MAML3, MEIS1, PLOD2, CDC42BPA
Column: aaw4304_Data_file_S2.xlsx-Mm_Hs_orthologous_gene_overlap-human_gene
Caption: Data file S2

Genes (100): PHGDH, HOXA5, TYROBP, TAL1, ST8SIA6, DYNLT5, CDKL5, ABCD2, MARVELD1, SGPP1, GRB10, LY86, INSYN2A, ZNF697, TRPS1, SPIRE1, SLC25A27, ARHGAP32, HOXA9, HOXB3, ABHD17C, HOXA3, TANC1, MCOLN2, MEIS1, ZBTB16, RBFOX2, PPP1R9A, SH3BGRL3, HCK, ERO1B, LONRF3, TCF4, ICA1, TLE4, CXCL10, SERPINE2, ELANE, LYST, CEP126, CARMIL1, ZC3H12C, TP53INP1, FOSL2, CD68, DOCK1, GCNT2, TLR4, PPA1, MS4A3, SLC16A1, TOM1L1, PLA2R1, BCL11A, PARD3B, NFKBIA, SHROOM4, ZNF521, RIN2, LRRC49, NDC1, PBX1, PLS3, IKZF2, RGS18, CKAP4, CALCRL, BEX3, CTSW, LMO4, PRKD3, CTDSPL, ETS1, NEURL1B, MAML3, ITGAX, KCNJ2, GEN1, ZMAT3, GABBR1, STOX2, HLF, NT5E, TET1, FCER1G, ARPP21, PLOD2, RNF150, ADGRG6, SLC22A4, POFUT3, CFAP57, ARRB2, CDC42BPA, PRKAR2B, KDM5B, SORT1, GSAP, SYDE2, OXCT1
Column: aaw4304_Data_file_S2.xlsx-Mm_Hs_orthologous_gene_overlap-human_gene_name
Caption: Data file S2

Genes (30): CCL20, IL12A, IL2, IL1A, ZFP36, CCL2, EGR2, CXCL3, ITGAM, IFNG, EGR3, DUSP5, ARHGDIA, CCL3, EDN1, IL10, CXCL10, CXCL2, IL6, IL1R1, CCL8, HRH4, CISH, IL18, CCL5, TNF, IFNB1, CCL4, CD83, IL1B
Column: aaw4304_Data_file_S6.xlsx-A2A_Signature-Genes_identified_as_upregulated_upon_abrogation_of_Adora2a_signaling_in_hematopoietic_cells_evidence_from_Mm_or_Hs
Caption: Data file S6

Paper: PMC6620102
